Paper: PMC5427675
Gene lists read by software from the paper's tables and supplementary files (Rummagene). Names were converted to human gene symbols, whatever the organism studied; row order is not kept.

Column: EVA-10-498.nxml--Model
Caption: elevation (ALT) or geographic distance (LON, LAT) on the structure of genetic diversity (Table **2**)  (A) Posterior probabilities for the models including the eight bioclimatic variables (G1–G8) included in GESTE analyses. The best‐supported model is shown in bold. (B) Parameter estimates for the best‐supported model(A)(null)G1G2G3G4G5G6G7G8
Genes (5): BAG6, C6orf47, CLIC1, MSH5, PRB3
